Paper: PMC10793808
Gene lists read by software from the paper's tables and supplementary files (Rummagene). Names were converted to human gene symbols, whatever the organism studied; row order is not kept.

Column: js9-110-630-s001.docx-0-Note_1
Genes (50): B4GALT1, FUT8, FUT1, A4GALT, B4GALT5, B3GAT2, GALNT8, FUT3, GALNT9, GALNT6, MGAT3, DAG1, C1GALT1C1, B3GALT1, GALNT10, B3GNT6, MGAT5B, FUT5, GALNT12, B3GAT1, GALNT3, MGAT4B, GALNT15, B4GALT4, B3GNT3, B4GALT3, GALNT7, GALNT4, GALNT1, GCNT1, B4GALT2, GALNT5, FUT9, B3GALNT1, GALNT2, GALNT11, FUT2, MGAT4A, FGF23, B3GNT4, C1GALT1, POMGNT1, FUT4, B3GNT5, GALNT18, ABO, B3GALT2, MGAT2, B3GALT5, FUT6

Column: js9-110-630-s001.docx-0-Note_2
Genes (75): CDK11A, GALNT2, NOTCH3, GALNT9, GALNT6, GALNT3, FUT3, GALNT7, GALNT5, VAMP8, ST8SIA1, NOTCH1, GAA, GCNT3, B4GALT1, RAB3D, B4GALT3, POMGNT1, GCNT1, ST6GAL1, CMTM6, MUC7, CD68, LALBA, GALNT1, GALNT18, ST3GAL4, ST3GAL2, GALNT15, NOTCH2, SNAP29, MUC1, ST6GALNAC1, ST6GAL2, FUT4, C1GALT1C1, CDC50A, MGAT5, FUT1, ST3GAL6, RAP1B, CEACAM6, FUT5, CEACAM8, KERA, ST3GAL1, FUT2, GCNT2, GCNT4, B4GALT4, FUT9, MUC13, GALNT4, MANBA, GALNT8, ST3GAL3, GALNT11, POMT1, MUC5B, FUT6, GALNT10, MUC5AC, MUC4, B4GALT2, ST8SIA2, C1GALT1, MGAT5B, FUT8, MUC6, GALNT17, NOTCH4, GALNT12, RAB5C, MGAT4B, POMT2

Column: js9-110-630-s001.docx-1-Gene
Genes (363): THBS2, ST3GAL3, GALNT15, VAMP7, FUT6, NOTCH3, DCTN6, KERA, MAN1A1, HS3ST4, MANBA, CEACAM8, MCRS1, LFNG, ST8SIA3, B3GALT4, SETD1B, SPP2, B4GALNT4, PPP1R11, MGAT1, GPC6, CHST7, LARGE2, SGPP1, KMT2C, CSGALNACT1, IGFBP5, PPP1CA, B3GALT1, CXXC1, ASH2L, CHST12, POMT2, UBA52, ACTR10, MGAT5B, MAML1, B3GAT1, CHST11, LAMA2, ALG13, CHST9, PIGH, ALG2, RAF1, ST6GAL2, LARGE1, IL15RA, FUT1, MUC13, DPM3, POFUT4, ST6GALNAC4, CHST6, C1GALT1, B3GAT2, KMT2D, CHST1, FUT9, GAA, GLA, PPP1R12A, CR1, ST8SIA5, MAML3, AGRN, INTS6, B3GNT4, GPC4, CMTM6, KMT2B, EXTL3, MGAT4B, UGGT2, GALNT4, KAT2A, RAB5C, FUT3, CDK11A, PPP1R2, CFB, B4GALT2, KL, FUT4, RAPGEF4, OGT, KAT8, IL2RA, TADA2A, B3GNT6, CHST14, ST8SIA4, GALNT8, GALNT14, BPIFB2, YEATS2, ST6GALNAC2, RAP1GAP2, LHB, ADAMTS18, CFH, ST8SIA2, KAT2B, B3GALNT2, FUCA2, MFNG, GALNT1, GPC2, CHST2, IL2RG, FUT5, TMEM132A, WDR5, CD68, ST6GAL1, GALNT9, A4GALT, FUT7, CEACAM6, BMP4, B3GALNT1, APOA1, CR2, BRAF, ITGAM, B4GALT7, CHST5, CHST3, MUC4, MGAT5, FUT8, TADA3, LALBA, RBPJ, CHPF2, RNF2, ST3GAL4, MUC6, ST3GAL1, EXTL1, B4GALT5, DCTN2, OGA, CD55, GALNT12, DCN, FUT2, HSPG2, ALG3, GCNT2, YY1, GAL3ST1, GCNT1, GPC3, UGT8, MAN1C1, NOTCH1, IL15, B4GALT1, NOTCH4, GALNT7, ADAMTS2, PPP1CB, ST8SIA1, FOXK2, B3GNT7, RCN1, IGF2, C1GALT1C1, RGMB, KANSL3, HS3ST2, POFUT2, ANO8, SERPIND1, KRIT1, IGF1, PHF20, GALNT3, B4GALT4, NEU2, HS3ST5, TLN1, ALG14, LAMA5, B4GALT3, HS6ST2, FGFR1, WFS1, CHST13, ACTR1A, ST6GALNAC5, MUC7, HS3ST1, HS3ST3A1, STX16, GPC1, APOE, PPP1CC, NDST2, B3GNT5, ALG6, HS6ST3, GCNT4, XYLT2, ASXL2, DCTN5, DPM1, GALNT18, ALG12, B3GLCT, ALG5, B3GALT2, HCFC1, SNAP29, ALG11, SSU72, GPC5, LAMA1, MGAT2, B3GNT3, FKRP, B4GALNT3, MSL2, LAMB1, DOLK, RAP1B, GALNT10, NCAM1, APOB, HS3ST3B1, GBGT1, GALNT5, ALG1, ACTR1B, DAG1, NDST4, EXT2, P4HB, STX17, GALNT17, ALG9, CERK, PPP1R12B, VGF, SETD1A, B3GALT5, LAMC1, FOXK1, VAMP8, PIGA, ABO, HSP90B1, PROC, CHPT1, ST6GALNAC3, NOTCH2, LGALS1, GALNS, WDR82, CHSY3, CAPZB, ALG8, RPS27A, NDST1, GCNT3, PPP1R7, B3GNT8, ST3GAL2, FKTN, MAN1A2, B3GAT3, CFD, CHST8, HDAC1, MGAT3, CHST4, MUC5AC, IL2, PPP1R15B, RAB3D, CFHR1, VAMP2, MGAT4A, ASXL1, CDC5L, UGGT1, DPM2, FGFR2, MUC5B, BAP1, TIMP1, DCTN1, ARSA, CHST10, CERS4, FGF23, PIGC, PROCR, INTS1, UST, RBBP5, POFUT1, B4GALNT1, BMPR1B, SMPD3, MAML2, CHPF, PIGP, EVA1A, POMGNT1, CFI, ARAF, F2, RGMA, KANSL2, ADAMTSL1, RAP1GAP, MUC1, GALNT6, KMT2A, SCG3, RFNG, GALNT2, DCTN4, DR1, XYLT1, IL2RB, CDC50A, CFP, CSGALNACT2, ST3GAL5, HS6ST1, RAB35, GALNT11, INHBA, DCTN3, FSTL3, KANSL1, UGCG, ALG10, MSL1, HS2ST1, ST3GAL6, B4GALT6, POMT1, EXT1, HDAC2, MBD6, ALG10B, NDST3, CHSY1, CD46, DPAGT1, B3GALT6, A4GNT, C3, EXTL2, PIGL, BMPR1A, CHST15, ST6GALNAC1
